Paper: PMC12727356
Source: Rummagene, which extracts columns of genes from supplementary tables. Genes are given as human symbols even where the study used another organism, and not in the table's order.

Column: medi-104-e46535.nxml-Table_2-Name
Genes (17): IL2, TLR4, RELA, AKT1, CXCL8, EGFR, IL6, IL1B, CASP3, GSK3B, PPARG, FOS, JUN, PTGS2, HMOX1, APP, NFKB1

Column: medi-104-e46535.nxml-Table_3-GWAS_summary_data
Genes (16): CASP3, IL2, GSK3B, NFKB1, RELA, IL1B, EGFR, PPARG, IL6, HMOX1, PTGS2, CXCL8, AKT1, TLR4, JUN, APP

Column: medi-104-e46535.nxml-Table_3-ID
Genes (14): NFKB1, GSK3B, IL1B, PPARG, CXCL8, AKT1, TLR4, JUN, IL6, CASP3, PTGS2, HMOX1, RELA, APP
